Source: Rummagene, which extracts columns of genes from supplementary tables. Genes are given as human symbols even where the study used another organism, and not in the table's order.

Genes (22): IRS2, HOXA3, PHF21A, A4GALT, LHX6, MACROD1, PCDHGA4, PCDHA6, CD247, TAF7L, NFATC1, MPPED2, BAHCC1, COL4A2, PRKCZ, MFHAS1, SIPA1, AXIN1, BMP2, PLEC, CGN, PIGZ
Column: 12935_2020_Article_1640.nxml--Gene_symbol
Caption: signature score were obtained by calculating the LASSO regression coefficient: epigenetic signature score = \documentclass[1**2**]  31-CpG-sites details in the epigenetic signaturePIGZIRS2MFHAS1PHF21AHOXA3AXIN1COL4A2A4GALTPCDHGA4PLEC1LHX6CD247PRKCZMACROD1TAF7LPCDHA6NFATC1BMP2SIPA1CGNBAHCC1MPPED2

Paper: PMC7686748
